Gene lists read by software from the paper's tables and supplementary files (Rummagene). Names were converted to human gene symbols, whatever the organism studied; row order is not kept.

Genes (5): EOMES, NKX2-1, OLIG2, PAX6, TBR1
Column: 429_2016_Article_1343.nxml--Primary_antibody
Caption: This was carried out according to previously described protocols (Harkin et al. 20**1**)  Primary antibodies used in this studyKI67TBR1TBR2PAX6NKX2.1COUPT-FIIOLIG2CalRGAD65/67

Paper: PMC5504260
